Paper: PMC10918227
Gene lists read by software from the paper's tables and supplementary files (Rummagene). Names were converted to human gene symbols, whatever the organism studied; row order is not kept.

Column: mmc2.xlsx-Sheet1-IHF_SVM-RFE; mmc2.xlsx-Sheet1-IHF_RF; mmc2.xlsx-Sheet1-AMI_SVM-RFE; mmc2.xlsx-Sheet1-AMI_RF
Genes (73): ADGRE3, ANXA3, ARHGAP25, ATG9A, BST1, CCL3, CCL4, CCNJL, CD74, CD83, CLEC1A, CLEC4A, CLMN, CREB5, CTSG, DYSF, EFEMP1, ENKUR, FCGRT, FCN1, FGL2, FZD1, GAB2, GAL3ST4, GASK1B, GRK3, HEXA, HGF, IFIT3, IGFBP7, IL1B, IL1RN, JUN, KIF13A, LIF, LRRK2, MARCKS, MEF2D, MGP, MME, NCF1, NFKBID, NLRP3, OGFRL1, OLR1, P2RY13, P2RY2, PAPLN, PDGFC, PLBD1, PLXDC2, PLXNB2, QPCT, RBM38, RHOBTB1, SDC2, SEC14L1, SH3BGRL, SLC38A11, SLCO3A1, SNN, SORL1, TAGAP, TIMP2, TMTC1, TNFAIP2, TNFRSF10C, TNFSF13B, TNS3, TP53INP2, TPPP3, TPST1, WDFY3

Column: mmc2.xlsx-Sheet1-IHF_LASSO
Genes (27): ADGRE3, ATG9A, CCL3, CLEC1A, CREB5, CTSG, DYSF, FZD1, HEXA, HGF, IFIT3, IL1RN, JUN, KIF13A, LRRK2, MGP, MME, P2RY2, PLBD1, RHOBTB1, SLC38A11, SLCO3A1, SNN, TIMP2, TMTC1, TNFAIP2, TPPP3

Column: mmc2.xlsx-Sheet1-AMI_LASSO
Genes (12): CCNJL, EFEMP1, FZD1, GAB2, IL1B, MEF2D, MGP, MME, P2RY2, PDGFC, RBM38, TP53INP2
